Paper: PMC6373143
Source: Rummagene, which extracts columns of genes from supplementary tables. Genes are given as human symbols even where the study used another organism, and not in the table's order.

Column: 40104_2019_320_MOESM2_ESM.docx-0-Gene1
Caption: Kit (MP Biomedicals, USA). The yield and purity of mRNA were measured spectrophotometrically (Nanodrop **2**)  Table S2. List of primers used in this study. (DOCX 21 kb)
Genes (6): BCL2, CLDN1, CLDN3, FAS, OCLN, TJP1
